Source: Rummagene, which extracts columns of genes from supplementary tables. Genes are given as human symbols even where the study used another organism, and not in the table's order.

Genes (29): ARID2, ARID3A, ARID3C, BCL7A, BCR, CHD4, DOT1L, EZH1, EZH2, HDAC7, JARID2, KAT6A, KDM4C, KDM5A, KDM5C, KMT2A, KMT2C, KMT2D, MLLT10, NSD2, PBRM1, PRDM16, SETD1B, SETD2, SETD4, SETDB2, SMARCA2, SMARCD1, SMYD3
Column: 41392_2020_Article_422.nxml--Disease
Caption: cofactors, which provides increased opportunities for intervention in the disease by targeting cofactors153 (Tables 2–**4**)  Transcriptional cofactors with high frequency of abnormal copy numbers in hematological malignanciesALLARID3ACHD4ARID3CDOT1LKDM5ASETD4SETD2NSD2AMLKMT2AJARID2EZH2MLLT10KMT2CKAT6ASETDB2EZH1DLBCLPRDM16SMYD3ARID2SMARCA2SMARCD1PBRM1BCL7AKMT2DSETD1BKDM5CKDM4CHDAC7

Paper: PMC7815747
